Paper: PMC7555936
Gene lists read by software from the paper's tables and supplementary files (Rummagene). Names were converted to human gene symbols, whatever the organism studied; row order is not kept.

Column: ijms-21-06877.nxml--Overlap_between_DAGs_and_DEGs_in_Language-Impaired_Subgroup_hypergeom
Caption: 10−4, and 68 DEGs from the combined case group (q = 2.31 × 10−4) (**Table 7**)  Overlapping genes among DAGs and Differentially Expressed Genes (DEGs) from the three phenotypic subgroups of ASD and the combined case groupLCN2LHX3LYSTMAGEA11MAGEA8MEPEMS4A12MS4A6ANR1I3NR5A1OR10A4OR10H1OR1N1OR3A3P4HA3PABPC5PLATPMCHL1PNLIPRP1RASL12RGS13RHOJSCGB1D1SLC6A11SPATA21SPRR3SPTBTFAP2BTRPM5TTLL2WFDC5WWP1ZBED2ZDHHC11
Genes (12): ALOX15B, CARD14, CAV3, CCL11, COL6A3, CTRB1, HIPK4, HSPB8, PSG4, SACK1A, SEMA3B, WFDC8

Column: ijms-21-06877.nxml--Overlap_between_DAGs_and_DEGs_in_Intermediate_Subgroup
Genes (8): AIM2, ARSA, ATP8B1, KCNQ1, LDHC, NEFL, RGS3, SMPD3

Column: ijms-21-06877.nxml--Overlap_between_DAGs_and_DEGs_in_Mild_Subgroup
Genes (37): AADAC, AMPH, APOB, BNC1, C19orf18, C8B, CADPS, CCDC54, CDH5, CEACAM3, CHI3L1, COX4I2, CPA6, DCN, DLK1, DNMT3L, DOCK1, EDNRB, FMR1NB, FRMPD2, FXYD3, GATA5, GIPR, GLIS1, GUCA2B, HBE1, IFNA16, IQCF1, KLHDC7A, KLK3, KLK9, KRTAP20-1, LAD1, LCE3C, LCN2, LHX3, LILRA5

Column: ijms-21-06877.nxml--Overlap_between_DAGs_and_DEGs_in_Combined_Case_Group
Genes (38): LIMS2, MATK, MEP1B, MMP10, MS4A12, MS4A6A, NKX6-2, NNAT, NR1I3, NR4A1, NRXN1, NRXN3, OR10H1, P4HA3, PCDHB7, PHYHIP, RGS12, S100A3, SATB1, SCARF1, SCN3B, SLC13A5, SLC35E4, SLC6A11, SPATA3, SPINK4, SPOCK3, SPTB, ST6GAL2, SYN3, SYNE2, TMEM119, TMEM40, TNNI1, TRIM16, USH2A, ZDHHC11, ZPLD1

Column: ijms-21-06877.nxml--Unnamed_4
Genes (33): AIM2, ASB10, ASCL2, BGN, BMP10, BMX, BTNL2, C14orf39, CARD14, CCR9, CHRNA1, CNKSR1, CYP2C9, CYP4F3, DEFB126, EGFL7, FBLN1, FLRT2, GALR1, GATA5, GKN1, GLIS1, GRIK2, GUCA2B, GUCY2F, HCRTR1, IFNA17, IGSF11, IQCF1, KIF25, KLK9, KRT1, LCE3C

Column: ijms-21-06877.nxml--Unnamed_5
Genes (33): LCN2, LHX3, LYST, MAGEA11, MAGEA8, MEPE, MS4A12, MS4A6A, NR1I3, NR5A1, OR10A4, OR10H1, OR1N1, OR3A3, P4HA3, PABPC5, PLAT, PNLIPRP1, RASL12, RGS13, RHOJ, SCGB1D1, SLC6A11, SPATA21, SPRR3, SPTB, TFAP2B, TRPM5, TTLL2, WFDC5, WWP1, ZBED2, ZDHHC11
